Gene lists read by software from the paper's tables and supplementary files (Rummagene). Names were converted to human gene symbols, whatever the organism studied; row order is not kept.

Genes (29): C6 CPSF1 CSF2RB CSN2 CSN3 DMAC1 ELFN2 EP300 GBP5 GHR GPAA1 IVNS1ABP LGALS12 LYNX1 MAT1A MGP NES NNT NUCB2 PAEP PI4KB PLEC RPS19BP1 SACK1H SEC13 SLC38A1 SYNM TBC1D22A TUBA1C
Column: 12915_2025_2257_MOESM1_ESM.xlsx-Table_S12-Unnamed_5

Paper: PMC12123890
